Gene lists read by software from the paper's tables and supplementary files (Rummagene). Names were converted to human gene symbols, whatever the organism studied; row order is not kept.

Genes (148): ACAT1, ACOT1, AKAP12, AKAP9, ALDH2, ANXA2, APEX1, APOA2, BAG3, BCAM, BCAT2, BDH2, BSG, BTF3L4, CA2, CA3, CALU, CAPG, CAT, CCT2, CDKN1B, CFDP1, CFI, CKB, CMPK1, CNOT12, CNPY2, COL1A1, COL1A2, COL2A1, COL5A1, CORO1C, CRK, CS, CSRP1, CTSL, DAP, DENR, DHX9, EFHD2, EIF4A3, ELOB, EMILIN1, ENSA, ETFA, FABP4, FBN1, FBN2, FH, FHL1, FHL3, FNBP1, FUBP1, GC, GDI1, GNPDA1, GPI, GRIPAP1, GSTM1, GSTP1, HADH, HADHA, HDGFL2, HIBADH, HMGB2, HNRNPA0, HNRNPA1, HNRNPA3, HNRNPF, HNRNPR, HNRNPU, HPRT1, HPX, HSD17B10, HSPA4, HSPA8, HSPG2, HTATSF1, IDH1, IGK, IL1RAP, KCP, KIF4A, KNG1, KTN1, LACTB2, LAMP2, LMNA, LSM3, LZIC, ME2, MECR, MFAP2, MSN, NAP1L1, NIBAN1, NIF3L1, NRDC, NT5C, NUCB1, NUMA1, OGDH, OXCT1, P4HB, PDAP1, PDIA4, PEX19, PFDN4, PGD, PGK1, PKM, PLEC, PLIN3, PPIA, PPP2CA, PRRC2C, PSMC6, PTBP1, PZP, RABEP2, RACK1, RBM42, RCN1, RPLP0, RPLP1, SAE1, SCYL1, SDF4, SDHB, SERPINA6, SLMAP, SOD2, SUCLG2, SYNCRIP, TARDBP, TMPO, TMSB4X, TPD52L2, TPM1, TPM2, TPM3, TSC22D1, TST, UBE2N, XPNPEP1, YBX1, YWHAB, ZC3H4
Column: kfae150_supplementary_data.docx-0-Abbreviation

Genes (96): ACAT2, ADH5, AK2, APOA1, APOA4, ARL3, ATP5F1B, BSG, CA2, CALM2, CAST, CBX5, CDKN2A, CFDP1, CIRBP, CTSL, CTSZ, CYB5A, CYB5B, CYCS, DDX39B, DNAJC8, EDF1, EIF3J, FCGBP, FHL2, FKBP3, FNBP1, GAA, GAR1, GC, GPX1, GSTO1, HADHA, HMGB2, HNRNPAB, JPT1, JPT2, KCP, KCTD12, KGD4, KNG1, KRT19, KRT28, KRT76, KTN1, LGALS7, MBL2, MYL9, NASP, NDUFV2, NFU1, NPM1, ORM1, PDIA4, PFDN4, PFN3, PGAM1, PGM2, PIN1, PLIN1, PNP, POGZ, PPP2CA, PRSS1, PSMB1, PSME1, RABEP2, RPL37A, RPL4, RPS12, RPS27A, SARNP, SEPTIN2, SF3B5, SNU13, SOD1, SRSF1, SRSF4, SRSF6, SUMO3, SYNM, TMPO, TRIT1, TSC22D1, TXN, UBAP2L, UBE2N, UCHL1, VCAN, VTN, XPNPEP1, YBX2, YBX3, ZC3H15, ZP3
Column: kfae150_supplementary_data.docx-1-Abbreviation

Genes (12): CS, FETUB, GSTP1, HNRNPF, IDH1, IGK, MYH11, MYL12A, PFN1, RPL8, TUBA1B, UBA1
Column: kfae150_supplementary_data.docx-2-Abbreviation

Genes (28): ARHGDIA, BASP1, CALB1, CCT2, CNDP2, CNN1, CTSZ, ECHS1, HNRNPC, HNRNPD, HSP90AA1, HSPA9, IGK, KCTD12, KRT18, KRT8, MYLK, PADI6, RPL34, S100A11, S100A6, S100A9, TCEAL3, TPPP3, TST, VTN, YBX2, ZNF428
Column: kfae150_supplementary_data.docx-3-Abbreviation

Genes (12): CEBPB, ELK3, HSF1, JDP2, KLF6, MTHFD1, NFYB, PITX2, SIX1, SRF, YY1, ZHX2
Column: kfae150_supplementary_data.docx-7-TF

Genes (16): BACH1, CEBPA, E2F1, E2F3, E2F6, FOXP1, GMEB2, HES7, HNF4A, HOMEZ, HOXB4, NFYB, OVOL1, SOX3, SP1, YY1
Column: kfae150_supplementary_data.docx-8-TF

Genes (20): CEBPA, E2F1, ELK3, FOXF2, FOXP1, GRHL2, HNF1B, MYB, NR2E1, NR2F6, PITX2, POU5F1, RORC, SP1, SRF, TFAP4, TFDP1, TP53, YY1, ZHX3
Column: kfae150_supplementary_data.docx-9-TF

Paper: PMC11879017
